Paper: PMC8242522
Gene lists read by software from the paper's tables and supplementary files (Rummagene). Names were converted to human gene symbols, whatever the organism studied; row order is not kept.

Column: MMA-9999-0.nxml--Features_ID
Genes (9): ATP5PF, F10, F11, F2, F3, F5, F7, F8, F9
